Paper: PMC9456698
Gene lists read by software from the paper's tables and supplementary files (Rummagene). Names were converted to human gene symbols, whatever the organism studied; row order is not kept.

Column: CAC2-42-887-s001.docx-1-Gene
Caption: expression in nasopharyngeal tissues (NP models) and EBV‐transformed lymphocytes (lymphocyte models), respectively (Supplementary Table **S1**)  Supporting information  Click here for additional data file
Genes (11): ZFP57, MICA, MOG, HFE, HLA-A, HLA-DQA1, HLA-F, HLA-C, CDKN2B, HLA-DQB1, HLA-DRB1

Column: CAC2-42-887-s001.docx-3-Gene
Genes (13): CDKN2B, HLA-F, HFE, HLA-A, HLA-C, MICA, ZFP57, HLA-DOB, HLA-DRB1, HLA-DQB1, MOG, HLA-DQA1, ZSCAN23

Column: CAC2-42-887-s001.docx-4-Gene_abbreviation
Genes (19): HFE, HLA-F, ZSCAN23, C4B, MICA, WHR1, MOG, HLA-C, HLA-A, HLA-DRB1, HLA-DQA1, HLA-DQB1, NOTCH4, ZFP57, POU5F1, CCHCR1, HLA-DOB, C4A, CDKN2B
